Paper: PMC11577908
Gene lists read by software from the paper's tables and supplementary files (Rummagene). Names were converted to human gene symbols, whatever the organism studied; row order is not kept.

Column: 12951_2024_3002_MOESM1_ESM.xlsx-Table_S3-Table_S3_The_list_of_43_genes_which_were_significantly_dysregulated_in_all_groups
Genes (43): ADAMTS15, ADRA1B, AFAP1L1, AGFG2, AOX1, APCDD1, CCND3, CD163, CITED4, CSF1, DEPP1, DPEP1, EVA1C, FKBP5, GLUL, GMPR, ITGA5, KLF15, KLHL26, KRT7, LEP, MMP7, MT2A, OAS3, PC, PLIN4, PRELP, PROSER2, PRR15, PRRG4, PTGER2, SAMHD1, SLC25A10, SLC38A4, SORBS1, SYT12, TIMP4, TMEM100, TMT1A, TMT1B, TSPO, ZBTB16, ZFP36L2

Column: 12951_2024_3002_MOESM2_ESM.pdf-0-Antibody
Genes (6): CD63, CD81, EMCN, PECAM1, TSG101, ZBTB16
